Source: Rummagene, which extracts columns of genes from supplementary tables. Genes are given as human symbols even where the study used another organism, and not in the table's order.

Genes (73): CHD1L, TMEM39B, PDE5A, RUNX1, NUP98, CCDC134, LYPLAL1, DNA2, RDH11, CLK1, CCNB1, CHST15, VRK1, LIN54, HIBADH, SND1, CHN1, C1GALT1, YWHAZ, AHNAK, PIK3R1, CHD9, MGA, RHD, UBXN7, USP3, BANP, TASP1, DHCR24, FUT8, ANXA7, TXNDC11, HIPK3, SLC8A1, SOX13, AASDH, BNC2, MYBL1, CSPP1, TUT7, NEDD4L, COL11A1, SEMA5A, NOL6, B4GALT2, DRC4, NUP42, CORO1C, ITGAX, SNX25, ACACA, PSD3, DENND1B, SMAD2, UHRF1, GNA14, RUSC2, BACH2, CHD2, PIK3C2B, HOMER1, ACP6, EPB41L2, FOXP1, RANGAP1, DUS2, ADAM22, FARSA, PMS1, PTPRM, ZFR, SMARCA5, FAM13B
Column: mmc1.docx-0-Gene
Caption: Supplementary Data

Paper: PMC10757026
